Paper: PMC4783925
Gene lists read by software from the paper's tables and supplementary files (Rummagene). Names were converted to human gene symbols, whatever the organism studied; row order is not kept.

Column: ijms-17-00191-s001.xlsx-Table_S1-Table_S1_The_complete_list_of_ectopic_pregnancy_susceptibility_genes
Caption: Click here for additional data file
Genes (253): A2M ACTA1 ADAM12 ADM ADM2 AFP AGT AKT1 ALB AMH AMY2A ANGPT1 ANGPT2 AQP9 B3GAT1 BAD BCL2 BDNF BRCA1 BRCA2 BYSL C1QA C3 CASP1 CASP3 CCL2 CCND3 CD14 CD1A CD27 CD4 CD68 CD69 CD83 CD8A CDC42 CDH1 CDH5 CDKN1C CDKN2A CFTR CGB1 CGB2 CGB5 CGB7 CGB8 CHRNA4 CIMAP1A CNR1 CNR2 CRHR1 CRHR2 CRISP3 CRP CSF1 CSF2 CSF3 CSH1 CTBP1 CTNNB1 CXCL8 CYP11A1 CYP19A1 DCLK3 DEFB1 DES DHFR DICER1 DKK1 EGF EGFR EIF3A EIF4A2 ELN EPO EPOR ERBB2 ESR1 ESR2 F2 FAAH FASLG FBN1 FCGR3A FGB FLT1 FN1 FOXJ1 FOXP3 FST GABBR1 GAD2 GDF15 GHR GJA5 GNLY GUSB GYPC HOXA10 HP HSD17B1 HSD3B1 HSPB1 HSPD1 HSPE1 IFNA1 IFNB1 IFNG IGF1 IGF2 IGFBP1 IL10 IL11 IL11RA IL13 IL15 IL17A IL18 IL1A IL1B IL1R1 IL1RN IL2 IL2RA IL33 IL3RA IL4 IL6 IL6R IL6ST INHA INS ISM2 ITGB1 KDR KIT KLRC1 KLRD1 KRT20 KRT7 LEP LGALS1 LGALS3 LHCGR LIF LIFR LIN28A LIN28B LNPEP LPO MAPK1 MAPK14 MB MBL2 MIB1 MMP14 MMP2 MMP3 MMP7 MMP9 MS4A1 MTHFR MUC1 MUC16 MYB MYH11 NANOG NAPEPLD NCAM1 NEDD4 NFKB1 NOD2 NOS1 NOS2 NOS3 NRP1 NTRK2 OLFM1 OVGP1 PAEP PAPPA PECAM1 PEPD PGF PGR PI3 PIK3CA PLAU PLAUR POMC PRL PRLR PROK1 PROK2 PROKR1 PROKR2 PSG1 PTGS2 PTPRC PZP REN RFX2 RFX3 ROBO1 ROBO2 ROBO3 S1PR1 SCARA5 SCGB1A1 SELE SELL SERPINE1 SFRP4 SLC17A5 SLIT1 SLIT2 SLIT3 SLPI SPEN SPHK1 SPP1 SRC STAT1 STAT3 STMN1 TAF15 TF TFRC TG TGFA TGFB1 TGFB2 TIMP1 TIMP2 TIMP3 TLR1 TLR2 TLR3 TLR4 TLR9 TNF TNFSF10 TP53 TRO TROAP TYMS VCAM1 VEGFA VHL VIM VWF WARS1 WNT3A

Column: ijms-17-00191-s001.xlsx-Table_S2-Table_S2_Potential_susceptibility_genes_for_ectopic_pregnancy
Caption: Click here for additional data file
Genes (10): AXIN1 CDK4 CDK6 EIF3B EIF4G3 GNRH1 GNRH2 GRB2 GSK3B SHC1
